Paper: PMC9303730
Source: Rummagene, which extracts columns of genes from supplementary tables. Genes are given as human symbols even where the study used another organism, and not in the table's order.

Column: JSFA-102-4373-s001.docx-1-Gene1
Caption: D groups were fed basal diets without MSP. The basal diet (Supporting Information Table **S1**)  Supplemental Table S1. Ingredient composition and nutrient levels of starter (DM basis) Supplemental Table S2. Primer sequences and annealing temperature Supplemental Table S3. The effect of MSP supplementation on the growth of calf mucosa and the relative expression of small intestinal enzyme activity mRNA Supplemental Table S4. Pearson correlation coefficients between the growth of calf mucosa and the relative expression of jejunum enzyme activity mRNA  Click here for additional data file
Genes (16): GHR, IGF1, IGF1R, IGFBP2, IGFBP3, INSR, LCT, LDHA, MGAM, PC, PCCA, PCK1, PCK2, RPL32, SI, SLC5A1

Column: JSFA-102-4373-s001.docx-2-Items1_2; JSFA-102-4373-s001.docx-3-Items1_2
Genes (15): GHR, IGF1, IGF1R, IGFBP2, IGFBP3, INSR, LCT, LDHA, MGAM, PC, PCCA, PCK1, PCK2, SI, SLC5A1
